Paper: PMC13543812
Gene lists read by software from the paper's tables and supplementary files (Rummagene). Names were converted to human gene symbols, whatever the organism studied; row order is not kept.

Column: mmc1.pdf-197-Unnamed_2
Genes (6): CACNA1S, SERPINC1, SCN3A, MFN2, MSH2, FH
